Paper: PMC6387261
Source: Rummagene, which extracts columns of genes from supplementary tables. Genes are given as human symbols even where the study used another organism, and not in the table's order.

Column: ijms-20-00620.nxml--Gene_Name
Caption: ASAP2, and ASB7 for the validation. PCR was performed using the primers shown in **Table 3**  Primers for real-time polymerase chain reactionβ-cateninR1KRT25R7KRT71R8KRT79R9MPC1R10KRTDAPR11ASAP2R12ASB7R13
Genes (8): FN1, KRT25, KRT5, KRT71, KRT79, KRT8, KRTAP1-1, MMP7

Column: ijms-20-00620.nxml--Gene
Genes (9): ASAP2, ASB7, CD1C, GPR17, KRT25, KRT71, KRT79, KRTDAP, MPC1
